Paper: PMC8086557
Source: Rummagene, which extracts columns of genes from supplementary tables. Genes are given as human symbols even where the study used another organism, and not in the table's order.

Column: fcell-09-659397.nxml--Target
Caption: was performed using intercalating dye chemistry (Zipper et al., 2004). Oligonucleotide sets listed in **Table 1**  Oligo sets for qPCR18SCXCR4FOXA2GAPDHGJA1HNF1BKDRMIXL1NANOGNCAM1NESPANX1PANX2PANX3PAX6PDGFRAPOU5F1SOX17TWT1
Genes (19): CXCR4, FOXA2, GAPDH, GJA1, HNF1B, KDR, MIXL1, NANOG, NCAM1, NES, PANX1, PANX2, PANX3, PAX6, PDGFRA, POU5F1, SOX17, TBXT, WT1
